Paper: PMC4756807 (part 1 of 2)
Source: Rummagene, which extracts columns of genes from supplementary tables. Genes are given as human symbols even where the study used another organism, and not in the table's order.

Column: supp_gkv1013_nar-01408-met-n-2015-File014.xlsx-Group_I_PolyA_intra-Unnamed_3
Caption: SUPPLEMENTARY DATA
Genes (679): ANKRD12, FBLN2, SPPL3, TACC1, MAPK1, MED13L, YPEL2, ARHGAP29, SIPA1L1, CARM1, PKN2, EPHB4, TCF25, GAPVD1, SENP5, COPA, CPQ, NUP54, PODNL1, WSB2, ESYT1, PHIP, NFIA, ASH2L, CYP24A1, GAK, KDSR, MAML3, EIF3M, PHC3, NUP58, LPP, PTBP3, USP54, RNF168, GATAD2A, FAT1, NPHP4, APBB2, RELL1, PCNX1, CRKL, NFATC3, FN1, TIPARP, DIAPH1, MFGE8, POGZ, TTC7B, RPN1, PAH, USP7, GBF1, HERPUD2, TET2, ALB, GOLGA3, COL4A1, BBS9, PHRF1, PLTP, CBFA2T2, NIN, USP34, MID1, BARD1, PABPC1L, ANKRD13D, ZKSCAN1, TRIM24, DIAPH3, CCAR2, CPNE1, COLGALT1, GLCCI1, STIL, NPEPPS, WAC, HDLBP, SOD2, RALY, TMEM209, CIRBP, USP46, ZNF644, ERBB2, PDLIM5, ENAH, DOCK11, WDR44, CDYL, CSRNP2, SCAF4, TJP1, PREX2, ARFGEF2, ANKRD27, DENND4A, SERPINB7, AGFG1, MYH10, BANP, USP9X, FBN1, MIGA1, TRIM33, NTN4, ERC1, CDC40, LUC7L, ARIH2, MAP4K4, PTPN13, ADCY2, MYH9, EVC2, THOC5, SND1, AIMP1, UNK, AFG1L, LDLR, STK39, FGFR1, MFN2, LMTK2, LPAR3, PDE5A, SLIT2, PSMA1, MGAT4A, CTTN, NFAT5, AFF1, MEGF6, DIS3, PPFIA1, MED15, SMG1, GSE1, TASP1, DDX1, GTF3C2, TLE4, VCAN, ADK, XPO7, HTR7, COL26A1, CEP72, STK40, COMMD10, SRP68, KIF15, HHIP, CCT3, RNF19B, VPS13A, AHSG, GRN, ITPR1, SUSD1, IPO5, LMO7, FAM169A, LARP4B, PSD3, HECTD1, FIP1L1, PRRC2B, EMSY, QSOX1, PARD3, COBLL1, CBLB, COL11A1, PTK2, FOXP1, FGD6, TBCD, PTPN12, GCN1, CTIF, BACH1, WSB1, ST7L, GOLM2, CDK8, ENC1, NUP214, FBXL19, SEPTIN11, SGMS2, TNPO2, NCAPG, GTF2A1, CARNMT1, MYO1E, FAM13B, CALR, MAD1L1, MYO1C, THSD4, IARS1, DHDDS, RBP4, BCL2L13, FBXW4, ARFGEF3, AFP, ADGRD1, POLH, PHF14, NUSAP1, COL6A2, EDF1, TBXAS1, COL3A1, FOXK2, LRCH3, PABPC1, CDK6, STAU1, PRR14L, MATR3, ANXA6, HABP4, MAML2, UBQLN1, PAPSS1, TADA2A, PRKCA, PRDM2, MED1, SAMD4A, DYRK1A, TMEM245, MTCL1, LARS2, ESF1, AFAP1, FAM120B, PTPRF, ZMYND11, PRRC1, PRRC2C, WRN, CARS1, VWDE, STAT2, NUP205, TMEM181, ZBTB20, VAV3, AGAP3, SLC12A4, SETD2, STT3A, NIPAL3, UBAC2, COPE, RNF38, LEMD1, UBN2, PCSK6, USP48, GPATCH2L, SMYD3, CDYL2, SYN3, RECQL5, PICALM, NFRKB, HIF1A, DTNB, SEPTIN5, ANXA2, PPFIA3, SLC9D1, BIRC2, TNIK, FAM120A, LAMC2, BMP1, GPBP1, ZFAND6, KHDRBS1, EXOC6B, ZCCHC7, FANCL, TEAD1, SF3B1, DACH1, ETFA, MIPOL1, NECTIN3, PPHLN1, EML4, GRB10, FAT3, FADS2, ADPGK, RNF220, VAMP3, RC3H2, CHD2, RAB14, DEK, KHDC4, RUNX1, ORC4, PRKCB, RPTOR, PIP5K1C, UROD, LAMB2, HNRNPH1, PTPRM, ACVR2A, POLD1, ZNF827, CWH43, ALAS1, ALMS1, STT3B, PSMD14, MDM2, RPL23, PUS7, TRIM2, TF, CCDC9, ACBD3, GMDS, KIAA1958, LRRC8A, RELN, ELK3, RNF41, OGA, CPSF6, FNDC3B, ZNF777, ATP6V1H, NRF1, SLC35D4, EHMT1, RBM5, UGGT1, YTHDF3, CLPX, OTUD4, TRAM1, CDK13, SNX27, UBAP2, PCNX2, DOK4, PPP6R2, ARHGAP12, ITPKC, CLINT1, AXL, DAD1, TRAFD1, SHC2, APLF, MKLN1, CCDC47, SETDB1, SLC38A6, ATF2, BMPR2, UXS1, DLG1, LOXL2, USP13, FARSA, PRR11, PHACTR2, TUBGCP2, ATXN1, ATF7IP, AASS, ARID1B, RERE, PRSS12, TOM1L1, KDM4C, FAAH2, CHD7, TNRC6A, ARHGEF10L, CMTM3, USP25, ZNF362, LMBR1, TAX1BP1, REV1, ARID1A, STX12, ARFGAP1, FARP1, DENND4C, STXBP5, TANGO6, FAM193A, PRKDC, GIGYF2, ATF6, ZC3H18, RNF13, ARHGEF10, EML6, HACE1, KNTC1, HEATR5B, CDH11, ARSL, RBFOX2, RREB1, TMEM63B, AEBP2, COL1A2, SLC45A4, VEPH1, HIPK2, UBAP2L, SPECC1, SPART, GFRA1, CEMIP, PMS1, RBM23, MCM3, CEP135, ATXN2, ACVR1, UBE2K, EIF5, IGF1R, ARID2, PLOD1, RPRD1A, CTNNA1, EIF3K, COL5A1, ANXA1, CNOT2, SFSWAP, HECTD4, CDC16, DAZAP1, RC3H1, UBXN4, PSEN1, PDIA4, NDFIP2, TIMMDC1, ROBO1, ZNF609, PITRM1, PKN1, PSMA7, TGM2, EPG5, NBAS, KIN, RAD23B, PLEKHA4, SEC24B, CAST, AOPEP, SOX13, RACGAP1, OBSL1, SLC8A1, PSMB4, GRID2, DYNC2I1, ITGBL1, DCLK2, PACS1, PIF1, RFX2, AFF3, TMEM39A, KCTD3, ANKRD17, CDC73, MBTD1, IBTK, PCF11, LRP1, QSER1, ABHD17B, TRMT112, FAF1, AXIN1, MESD, SLC25A43, ZNFX1, ZMYM2, KDM1A, IKZF2, GNB1, TMEM184A, DNMT1, EZH2, MLLT10, ORC2, METTL3, FGGY, GPBP1L1, VCL, TNPO3, R3HDM1, ADGRA3, RNGTT, MGAT5, SOS2, NDUFA10, IPO8, TELO2, FOCAD, RIPK1, PUM2, SEMA5A, APOH, MTO1, UGP2, ZMYND8, SCAF8, TCF4, NCOR1, ICE1, USP3, GLG1, FHL2, ATP2B4, FBLN1, CRLF3, SIN3B, VRK1, ADAMTS6, SDF4, RUSC2, TNC, PPIL2, ILF2, PRPSAP2, COP1, SMC3, VCP, NSD2, LPAR1, TNFRSF21, ASAP1, PHF6, HNRNPA2B1, ECE1, TM9SF4, ARHGEF12, HNRNPM, FLI1, KCNN2, NCOA3, NR3C2, SLC3A2, MINDY3, SPATS2, BNC2, ATP6V0A1, NGDN, COPG1, CLNS1A, PODXL, AAK1, COL27A1, SKI, FNBP4, SYMPK, WARS1, PIK3R1, VIM, PKM, SPAG9, DIDO1, MYPN, TTC39C, RAPGEF5, PUM1, GPC3, SH3PXD2A, TMEM138, POLA1, PDIA5, MYO10, MBNL1, ZHX3, EDRF1, NEK7, ERGIC1, MBOAT2, CORO1C, CTSC, HIPK3, MKS1, PGS1, ZDHHC21, PTPRA, TRIP12, PHLPP2, SH2B3, SARAF, MGA, TARS3, ASPH, TMEM184B, ACAA1, QRICH1, DHX33, SCMH1, LRBA, GGA3, NDST1, INSIG1, RACK1, MIB1, NUP153, ASXL1, CDC14A, MAT2A, DDX41, ABHD2, THBS1, EFEMP1, CD44, RARS1, POLR2A, RPS23, NIPBL, SIN3A, SEC16A, RUNX1T1, UBR5, PXK, DDX60L, IPO9, CAMSAP1, EIF4G3, AKAP10, LETM1, KDM7A, RPN2, VPS51, PTTG1IP, LIN54, ATXN7, MAN1A2, LCOR, USO1, CD151, SEC31A, CIT, AKT3, P2RX4, SEC24A, COL1A1, APP, A2M, ATP5F1C, MAST2, RUFY1, XPO6, CRIM1, ITGB1, TRAF4, SCFD1

Column: supp_gkv1013_nar-01408-met-n-2015-File014.xlsx-Group_I_PolyA_intra-Unnamed_7
Caption: SUPPLEMENTARY DATA
Genes (675): ARIH2, PHF14, FBXW4, EIF3K, NDUFA10, TM9SF4, ASXL1, HEATR5B, GPBP1, STIL, CARM1, GMDS, DLG1, EFEMP1, FNBP4, ADGRD1, AFF3, RFX2, PTPRM, PTPRF, UBE2K, UBR5, PDE5A, SPECC1, SYMPK, FOXP1, AAK1, FAM120A, ARHGEF12, CCDC47, PRR11, NCOA3, FAM120B, SYN3, FBXL19, RAB14, NPHP4, APBB2, LRP1, USP7, CSRNP2, UBQLN1, ATP5F1C, POLH, MCM3, TNIK, MDM2, SLC9D1, EPG5, NEK7, GCN1, EPHB4, FN1, FLI1, DIS3, CAMSAP1, LPAR1, PCNX2, QSOX1, ADK, CDK6, TNFRSF21, PSEN1, KIAA1958, SCAF4, ALB, FARSA, TCF4, UXS1, PODXL, NTN4, AKT3, FAF1, MGAT4A, BCL2L13, ANKRD17, CDYL, NR3C2, ACVR1, STK40, MED1, COL27A1, ANKRD12, MKS1, EDRF1, TMEM138, RNF220, SEPTIN5, SENP5, TGM2, SLC45A4, ACBD3, ECE1, ITGBL1, KDM7A, RAPGEF5, IGF1R, CTIF, MED15, APOH, HERPUD2, NPEPPS, MTCL1, PTBP3, PAH, ZBTB20, RUNX1T1, PACS1, RIPK1, A2M, GAPVD1, HABP4, CEMIP, MAPK1, EDF1, PTPN12, CCT3, STT3B, PRRC2C, TMEM184A, PIK3R1, WAC, RNF168, SRP68, DNMT1, ELK3, MAML2, R3HDM1, PLEKHA4, AFF1, EIF5, CCAR2, DTNB, MYO1C, RNF13, TTC39C, FADS2, TBXAS1, AFAP1, NBAS, NUP214, ARHGAP12, PSD3, TMEM181, SUSD1, CEP72, COPA, ASAP1, GIGYF2, FAT1, RNF38, SLC8A1, PUM2, USP3, PIF1, MGA, WSB2, MIB1, POLR2A, QRICH1, TRMT112, ADPGK, VAV3, PPHLN1, PSMA1, RUFY1, CLNS1A, ABHD17B, ZC3H18, RNF41, CDC73, TNC, GTF2A1, CRKL, USP25, ESYT1, SMC3, MBTD1, BANP, KDM1A, COPG1, DACH1, ZNF644, MFGE8, LPP, PHLPP2, ST7L, IKZF2, COL5A1, HECTD1, GATAD2A, RPTOR, UBAP2L, TMEM184B, ACAA1, SFSWAP, SEC16A, COL6A2, RC3H2, VIM, HHIP, PRR14L, PHRF1, MBNL1, CDK8, LAMC2, DDX60L, SH3PXD2A, ZDHHC21, YTHDF3, USP13, CARS1, NUP153, SEC24A, STXBP5, CTNNA1, ADGRA3, CHD2, EHMT1, AOPEP, DEK, COL26A1, MTO1, NFRKB, TELO2, NDST1, WRN, PSMA7, MAST2, FNDC3B, HNRNPH1, PRPSAP2, SETDB1, COMMD10, MAML3, MAN1A2, TET2, CDC14A, RPS23, TANGO6, TIPARP, CAST, GFRA1, RC3H1, COP1, MYPN, COL1A2, TRIP12, TMEM39A, TMEM63B, ZFAND6, GNB1, IPO8, PRKCB, NCAPG, NDFIP2, ARHGEF10L, MINDY3, ENAH, USP48, THBS1, PDIA4, ARID2, ASH2L, AFP, GTF3C2, USP54, CDK13, DENND4C, ARFGAP1, FAM169A, PGS1, COL3A1, DAD1, HACE1, TTC7B, NECTIN3, RARS1, GLG1, AEBP2, PODNL1, RAD23B, EMSY, METTL3, TIMMDC1, PABPC1L, USP9X, CDH11, KIN, LARP4B, HIPK2, ATF7IP, TMEM209, ESF1, NUSAP1, CIRBP, MFN2, PARD3, ZNF827, MAD1L1, SMG1, AXIN1, CTTN, ARID1A, PUM1, CLPX, FBLN2, NSD2, INSIG1, FBLN1, YPEL2, ATP6V1H, KIF15, ANKRD27, KCNN2, RECQL5, NRF1, CPSF6, BMP1, BMPR2, MGAT5, CHD7, FIP1L1, EIF4G3, ATF2, EVC2, ORC2, HNRNPA2B1, RERE, VEPH1, LRRC8A, AGAP3, TRIM2, PRRC2B, PHACTR2, SLC3A2, PMS1, ARSL, BNC2, ABHD2, ASPH, TACC1, P2RX4, GSE1, CDC16, ANXA2, HNRNPM, CCDC9, SAMD4A, ANXA6, SLC12A4, RNGTT, RELL1, GRB10, TASP1, TRIM24, DDX41, AXL, EIF3M, COL11A1, TARS3, IBTK, AKAP10, APLF, ERC1, BACH1, VCAN, SCAF8, GBF1, ATP2B4, EML6, LETM1, MAT2A, CYP24A1, SEPTIN11, ACVR2A, VCP, PREX2, FGGY, PTK2, IARS1, ORC4, VCL, GRN, REV1, UBXN4, EZH2, CEP135, ARHGEF10, EML4, PKM, NIPAL3, LRCH3, ZNF609, THOC5, ATXN1, KDM4C, RPN1, MEGF6, ZNF777, HTR7, KNTC1, SIN3A, SPAG9, KHDRBS1, ATXN2, ATF6, BIRC2, KHDC4, NCOR1, SND1, ARFGEF2, GOLGA3, FHL2, ITGB1, IPO9, CIT, EXOC6B, FBN1, NUP58, PTPRA, ZMYM2, CARNMT1, LDLR, ADAMTS6, DOCK11, SHC2, DCLK2, SEC24B, SPATS2, SCFD1, GLCCI1, FAM13B, NUP205, LRBA, CDYL2, MLLT10, STK39, FGD6, ITPKC, HOMER3, PCSK6, USO1, ERBB2, PUS7, PRDM2, GRID2, AGFG1, FGFR1, HIF1A, PKN2, SCMH1, SDF4, TRAF4, OGA, POLA1, PDLIM5, TRIM33, ZMYND8, CNOT2, TOM1L1, ANKRD13D, RALY, TBCD, DHDDS, DIAPH3, ZNF362, PCF11, COLGALT1, ZMYND11, THSD4, MYO10, KDSR, MIGA1, LEMD1, WSB1, AIMP1, STAU1, MESD, TMEM245, SARAF, MIPOL1, FANCL, SEC31A, KCTD3, USP34, GPATCH2L, ARHGAP29, ALMS1, TNRC6A, LMTK2, PRSS12, WDR44, TRAM1, DYNC2I1, TCF25, SLIT2, RBM23, PHIP, RELN, CWH43, COBLL1, UBN2, MYO1E, QSER1, ATP6V0A1, HECTD4, GAK, CBFA2T2, TNPO3, TAX1BP1, PPP6R2, ILF2, SIPA1L1, PLOD1, UGGT1, WARS1, PCNX1, RPL23, SLC35D4, ARID1B, PKN1, CLINT1, MYH10, SNX27, ALAS1, MBOAT2, SKI, RACK1, DIDO1, HIPK3, ROBO1, RREB1, MED13L, UNK, VPS51, ICE1, UGP2, PRRC1, RBP4, ANXA1, SOS2, SIN3B, PSMD14, PHF6, LAMB2, ZHX3, MID1, CMTM3, FAT3, GOLM2, COPE, LPAR3, PSMB4, LOXL2, RACGAP1, SOD2, ATXN7, SMYD3, ARFGEF3, RPN2, DAZAP1, ZCCHC7, RUSC2, NFAT5, PPFIA1, PRKCA, HDLBP, TNPO2, ADCY2, TEAD1, PITRM1, PTPN13, NFIA, CALR, LUC7L, SLC25A43, PTTG1IP, POGZ, POLD1, RPRD1A, DOK4, XPO6, RUNX1, TRAFD1, SETD2, CD151, TJP1, SPPL3, RNF19B, FAM193A, TADA2A, VAMP3, LCOR, CRIM1, MYH9, PABPC1, SF3B1, CRLF3, ZKSCAN1, APP, OBSL1, ETFA, TUBGCP2, FAAH2, STX12, STAT2, AFG1L, DDX1, PDIA5, GGA3, PICALM, DHX33, DYRK1A, GPBP1L1, PPIL2, SEMA5A, SLC38A6, IPO5, LIN54, PXK, PLTP, MKLN1, BARD1, TLE4, VRK1, CBLB, CDC40, UBAP2, SERPINB7, PHC3, CORO1C, SOX13, GPC3, NIN, CD44, ZNFX1, RBFOX2, SGMS2, FOXK2, UROD, VWDE, AHSG, UBAC2, STT3A, NUP54, XPO7, SPART, NIPBL, ENC1, COL4A1, NGDN, CPQ, FOCAD, MATR3, OTUD4, PIP5K1C, AASS, LARS2, DENND4A, PAPSS1, ITPR1, PRKDC, VPS13A, LMBR1, CTSC, FARP1, ERGIC1, USP46, COL1A1, BBS9, SH2B3, DIAPH1, PPFIA3, MAP4K4

Column: supp_gkv1013_nar-01408-met-n-2015-File014.xlsx-Group_II_PolyA_inter-Unnamed_3
Caption: SUPPLEMENTARY DATA
Genes (494): COL4A2, OS9, ZMIZ1, RBM27, XPR1, NRIP1, SKIC3, LDHB, ARHGAP6, ATXN2L, HERC1, TJP2, DOCK6, RPL27A, XYLT2, NAA38, INPP5B, GRB10, MRPL15, RIPOR1, RPL11, ATP5MC3, GRTP1, TMEM38B, ZEB1, CPOX, MTMR3, CALR, G2E3, RBM6, APOH, TPST1, ANKMY1, FAT1, STING1, ADNP, PDGFC, KIAA0319L, ADAM9, HOOK3, TMEM87A, APLP2, TWSG1, F3, LAMB1, LMO7, CUL4B, ALB, RAP1A, ARHGEF7, MYBBP1A, PCLAF, DCBLD2, ATP5MC1, ECI1, H2BC5, FLNB, KMT2C, CEP295, HECW1, RNF216, LTO1, ATP13A3, RACK1, ZNF33A, SH3D19, MYL6, CDC23, FANCD2, AP2B1, CREB3L2, TRIQK, RYBP, CNOT10, TFDP2, PCSK9, SIN3A, CALU, POLR1D, WDCP, MAT2B, TRIM52, RBMS3, PELP1, RALBP1, OPTN, MYH9, PRMT7, TULP4, AKAP8, FBLN2, TAF1D, EXOSC7, UBAP2L, TCTN1, SEC31A, TUBA1A, MKX, FOXJ3, SKAP2, TUBA1C, ARMC8, PLD3, SBNO1, PRAG1, PRPSAP2, UQCC6, DYNC1LI1, UTP15, SUV39H2, FN1, THBS1, TRAK1, UBAP1, MAX, ACOX3, MTCH2, HNRNPF, S100PBP, GSE1, HIF1A, HMGCS1, RASA3, ALG8, FRYL, CUL5, COL6A3, DUS2, CRIM1, CHMP3, GSDME, NCOR2, GCN1, BAZ2B, KCNQ5, MAPK8, GLG1, STK36, SULF1, DEK, TP73, ASXL1, LOXL3, SRSF5, KDM5A, UTP14A, THSD7A, KANSL3, CDC42BPA, ARIH1, SNAPC5, SLC2A1, CNRIP1, USP42, NCAPG, MLLT10, SERINC5, FBXO46, TASOR2, SSR1, CTNNB1, CDK6, TPM4, PMM2, ORC4, TMC7, DNAJA1, ATMIN, SRA1, B3GALNT2, BICRAL, ZNF790, NSD2, TAX1BP1, BRD3, BCR, ERI2, HDIP1, PROSER2, PPHLN1, SCAF8, CUL3, PPP2R1A, CCNL1, RNF24, SLC25A32, PCED1B, TAF1A, ACSS2, MMS22L, NF1, TBC1D9B, USP16, TBC1D16, PITPNA, NRP1, DTNA, ATP6V0A2, SLC71A1, MTSS1, TMOD3, SUPT16H, PRDX2, CDKN1A, SGSH, ASB7, CHD7, VDAC1, CCDC14, IMPDH1, XRCC5, EIF2B3, EVA1A, ITFG2, ATXN7, LBR, EGF, UBR5, WSB1, TMED4, DHRS2, PPP4R3B, ERI3, YJU2, LY96, AKAP9, MBTD1, AMOTL2, C1RL, WDR37, NPEPPS, SACS, ASAP2, PABPC1L, ECSCR, STK38, SLC4A7, ITPR2, SLC12A9, EIF3H, MTX2, ARHGEF28, COL1A2, NLGN1, PIGN, HMGXB4, ATXN10, ACTB, HCFC2, ATM, SEC61A1, CCNY, MAEA, PRPF40B, CA8, CLPTM1L, C5, RAB5A, COA6, RXFP1, DCUN1D4, FARP2, SPPL3, IMMP2L, GATD3, HYI, CLMB, EFTUD2, PPFIA1, BCCIP, PLXNA1, FBXW2, PANK2, FAR1, EHD1, TSPAN3, EPB41, FDFT1, TMEM37, TMEM181, SAP130, FCSK, SSBP2, SCARB1, SRPX2, TBCD, HACD2, PLXNB2, GPC3, HSPG2, MAP7, CENPK, RND3, FBN2, CRTC3, YIF1B, HECTD1, IPO9, EXOC4, RSF1, ZFAND1, LRRC40, RRP12, SLC16A1, ASH1L, EML6, ATF1, HP1BP3, PPP1CB, VPS54, NINL, ARID4B, ZNF107, RNF128, RABEP1, ERBB2, L1TD1, GLB1, PCMT1, ADAMTS12, ARID5B, ABL1, FBXO7, HSP90AB1, LRP12, SLIRP, LMBR1L, FUT8, VPS26C, TMEM120B, TSEN2, LIAS, GDI2, GSDMD, LAMC2, ZNF57, FAM13A, BDNF, SF3B1, SLC7A5, RILPL1, NQO2, STK38L, DMTN, ERCC3, ZDHHC17, GPAT4, CDC5L, TBC1D4, CEP192, LRRC20, MYB, ICE1, TNFRSF10D, SUSD3, C4BPB, NCOR1, EHD2, GNA12, ASPSCR1, COL18A1, PEX11A, DKK1, SOCS5, ST7, ERI1, ACSL4, HHIP, USP36, BCL2L13, C6orf132, TMEM138, OAZ1, SERTAD2, SF1, EMC2, SLC38A2, CCAR1, YWHAQ, TBX18, LARP4, KIAA1958, DNAJA3, CSTF3, NAV2, CLK1, ZNF263, DCUN1D1, PGAP1, USP24, HIBADH, EAF2, IFT122, IPO8, SMAP1, AARS1, SNX27, ABI3BP, IPO11, RNF4, ARFGEF2, RPRD1A, BAIAP2, BCLAF1, NISCH, NCKAP1L, CORO1C, MAP2K5, DHX15, PDS5B, HNRNPH3, TMEM165, CERS4, FAT2, FCGRT, CAMK2D, EIF4A2, RPUSD3, PSEN1, LATS2, COL5A2, UBC, VANGL2, SAR1A, TXNDC16, ANXA2, SLCO1A2, ZMAT3, PIGL, FAM76A, SF3A2, TRAP1, TRA2B, KMT5A, NCAPG2, RSRP1, TXNDC5, PCNA, FARSA, MRTFB, CDC42BPB, LIMCH1, SOS1, MBNL1, NUP214, MOSPD2, AHSG, GDPD5, VCL, PNPT1, PIK3C2A, ZNF519, PIK3CB, MACF1, PRDX5, DESI1, PHYKPL, KIF1A, FETUB, GRIA3, USP32, MRPS6, CPSF6, GCNT1, MEGF6, SPTLC2, HK1, MCL1, POLQ, PEX5, LUC7L3, ERMAP, TFDP1, CLOCK, HNRNPH1, LRP8, SNU13, RAB23, SNRNP70, HMBOX1, EHBP1, RHOA, LMTK2, GAN, SEC61A2, BRI3BP, THY1, RIC1, PTPN1, KHDC4, ACOT7, AMFR, PTDSS2, CFLAR

Column: supp_gkv1013_nar-01408-met-n-2015-File014.xlsx-Group_II_PolyA_inter-Unnamed_7
Caption: SUPPLEMENTARY DATA
Genes (613): MRI1, TMEM63B, PDS5A, KAT6A, TENT4B, RBM38, LOXL2, OXA1L, HMGA2, AP3D1, MARCHF6, EXOSC1, TAF2, NUP155, HSPBP1, AFDN, SF3A3, C1orf159, RFC4, FKBP8, CCT6A, BABAM2, GLRX3, PRKCB, TTC9C, BUB1, COBL, DUSP14, CCNL1, UBR1, C14orf93, BMP2K, SSPN, TXNRD2, ZFP1, AP4E1, DLG1, EXO1, PKD2, ACVR2B, LZTS2, CLYBL, ZNF277, SNX29, NELFCD, PEG10, CCT3, XPNPEP1, CREM, TMEM106B, SLC25A3, ZMYND11, SDCBP2, DNAJB4, AIG1, TRPS1, ITPRID2, RNF40, PRKCA, SNX5, ZNF544, EYA3, SHARPIN, CHSY1, SMARCD1, VPS29, ORC6, SERINC3, BCL2L12, SRP68, NUCLEOLIN, PEAK1, WDR11, UXS1, PLEKHA1, SRSF2, TAF1D, AEBP2, SCYL2, PIGF, QTGAL, CNPPD1, TES, CHD1, TBCK, CMSS1, RB1CC1, PRORP, CMTM6, RPS6KA3, IFT88, SHMT2, CAMSAP2, FCSK, WDR59, RHOA, TNS3, TTF2, TOP2B, PIDD1, HNRNPLL, CNBP, BANP, CDK14, CBX3, COL3A1, NSD2, GNAS, PAIP2, LGALS8, METTL22, DEPDC5, UBE2K, TLK1, NT5DC2, PRP4K, MAN1B1, AHSG, RPL27, PDGFB, MSH2, USP47, RBM28, SLC39A6, ERRFI1, CAPZB, HP1BP3, GTF2E1, HMG20A, UBE2D2, COL5A1, SERPINB6, SREBF2, FRRS1, POLDIP3, ATP1B3, COL4A1, ITM2B, ZNF623, RPS21, VPS13D, ATP5MC2, PWWP2A, C3, ZBTB46, PTGR3, SLC7A6, ASPSCR1, EIF3M, TLN1, FERMT2, FTCD, DDX1, PDPR, WWTR1, YWHAQ, XKR3, U2SURP, MAD2L2, KDM7A, SLC3A2, METTL3, CKAP5, PCK2, RACK1, TMEM59, SCFD1, IK, ADCY2, TAF12, PHF2, CNOT1, SND1, ADI1, BSG, ZNF837, ST3GAL6, TOR1AIP2, GLI3, BBC3, TENT2, IMMP2L, SS18, NOLC1, PDE9A, RBBP6, MTMR14, SMAD6, NOTUM, CLK3, MOCOS, GK5, PSMA1, TPRN, CUL4A, GLB1, CMC2, PCGF3, OPA1, MORF4L2, HPRT1, CCNI, MTA3, HNRNPD, DAG1, SP3, BLVRB, DECR1, KDM5A, FADS2, SCFD2, RBM6, PGBD2, PHTF2, CLIP4, MTHFD1L, PYGL, ACCS, GPHN, ERO1A, PDE3A, TIA1, ZFTRAF1, TMEM9, PANK4, ZNF207, IPO11, CAV1, SAMD4B, ZNF638, CSNK1D, TTC1, CEP83, KIF18B, ATP5F1C, GCN1, B2M, EXOC2, NDRG3, COX14, TERT, NOAZFP, NEDD4L, BZW2, ULK4, GYPA, ATP1A1, CD59, ODC1, KLC1, ACTR3, LYN, CCDC6, CHMP7, ZBTB18, U2AF1, ZNF611, SGPL1, OAZ1, ADK, FURIN, NDUFS6, ZC3HC1, AMD1, PTK2, PKP4, ATG10, RER1, PIEZO1, STIP1, EZR, CCAR2, KIF2A, CCDC50, ATP6V0E1, PINX1, FBH1, HSPA9, SEPSECS, MTIF2, DAD1, ODF2, AP1G1, KDM1A, SLC75A1, WDR43, SLFN5, SUPT3H, SERPINE2, PRPF40A, KHDC4, ERICH1, RANBP2, PASK, ABL1, SDR39U1, THADA, CUL4B, GREM1, YEATS2, ZFAND3, PHF13, TFG, ACACA, MEI1, DCUN1D4, ARL6IP6, ZBTB38, USB1, AP3B1, STIL, TMEM184B, LARP4B, CERS5, SRP54, NOL9, ATP11B, PTCD3, EXT1, RASA1, PDE3B, CRPPA, FEZ2, DYM, GINS1, SAT1, FDPS, RRP15, GPATCH2L, PPP6R3, PIGK, IARS1, MTX2, RNF167, UBA52, PLPP5, ARVCF, CASP10, BTBD2, RAB11A, SLC35F3, PSMA5, LRCH3, NAP1L4, KDM5B, PSMA3, CDK17, AGFG2, TBL1XR1, PSMG3, STMN3, CCAR1, KHDRBS3, CD2AP, COL8A1, PPP4R3B, GOLGB1, SYNJ2, TMEM219, FLT1, MALRD1, CARS2, DUS1L, ATXN2, MAPK1, UBE4A, CALM1, OSMR, LNPK, GANAB, ATF2, COX7A2L, TRAPPC12, SPAG9, PROCA1, ASF1B, NR2F6, SFPQ, MIOS, TOX, NUDCD1, DDHD2, TGIF1, UBAP2L, HRH1, FHIP1B, INSR, HSDL2, SULF1, DYNLRB1, EMC3, ANKRA2, CHAF1A, RAB1A, COPS3, ALKBH2, PWP2, FN1, CTSA, OBI1, VAV3, SETX, RPS6KC1, ERCC6, ATRAID, SNF8, ELP2, THOC7, FBXL17, SPPL2B, PTP4A1, MCEE, RPN1, SUPT20H, UCHL3, USP22, EIF4G3, TM9SF3, ESRRA, DYNLT1, NPEPPS, SLC66A1, CSPP1, SHOC2, WDR6, PIR, PCID2, RAB12, YPEL1, CHMP1A, RBM5, SLAIN2, CRYL1, UBC, LPXN, RANBP9, TSR1, AZI2, SPIN1, NOM1, CYFIP1, ZYG11B, MED13L, SEPTIN9, EGFL7, IMPA1, TPX2, RNF220, FAM168B, MRPS27, RNPC3, PRIM2, LRP12, PTS, HERPUD1, SPARC, NFAT5, LNX2, DHX9, EHMT1, DEGS1, PCMTD1, SMC6, UNC13D, C2orf76, BTBD7, ZFTA, KMT2B, COL17A1, MBD2, RAB35, WDR5, PPP2R1A, AIMP2, RPP40, LARS1, TCHP, TFRC, FUS, ITPR3, PANK2, FUBP1, SMARCA1, PTOV1, FER, RHOBTB3, GNAI1, UROS, REV1, THRAP3, PLEKHF1, ERF, PRMT2, MPC2, TASOR2, PSMB1, UGP2, TXNL4A, PBX4, HTT, HNRNPA1, TACC3, GDI2, BCL11A, NID1, NRDC, TUBGCP6, CNOT6, CBFB, ZFR, WDR37, SEC61A1, CCDC14, NFE2L2, USP14, CARS1, NSUN6, REXO2, SDHB, PTPN14, PDE8A, SLC44A1, FOXF2, POP5, CHFR, PRXL2C, APOB, MYLK, PSMD1, REPS1, INPP4B, ANLN, RTN4, HECW2, MAP6D1, PAPOLA, DCUN1D5, KIAA0232, PIAS2, MYH15, WRAP73, FAM135A, RAD51C, ANGEL2, ZNF395, NUP54, RHAG, RPN2, PRSS12, ACSM3, THOC2, DOCK4, MAP4, IFT27, PRKAB1, DYRK1A, JKAMP, TCF4, SRSF1, LEPR, CNOT10, LARP4, TNFRSF19, CMTM8, DROSHA, GSR, RNF149, TBCB, HNRNPC, COL1A1, ANKRD17, SRSF4, MTR, HECTD4, BKGD, FAM120A, CAPRIN2, UQCRC2, KLF16, LTAP1, PRKAR1B, OXSR1, TRPM7, USP30, FXYD3, UBAP2, JAK2, STX7, PWWP2B, PLXND1, PICALM, BNIP3, OCIAD1, MME, SRSF11, MAP3K4, ESYT2, IFI16, NOP58, ARRDC3, NFIC, VWDE, SIMC1, SEC31A, ITPK1, MARCHF7, PROSER1, PSME3IP1, SLC9C2, MGAT1, RPL30, RBIS, OSBPL10
